Paper: PMC11920260
Source: Rummagene, which extracts columns of genes from supplementary tables. Genes are given as human symbols even where the study used another organism, and not in the table's order.

Column: 41598_2025_91319_MOESM2_ESM.docx-0-Genes
Genes (15): NEFM ALPK2 ATP1B2 TOMM6 CA9 LOXL4 SNX22 SLC35A3 MT1H SLC6A19 PI15 TTC39B ADM2 LCN10 TUBB2B

Column: 41598_2025_91319_MOESM2_ESM.docx-1-Gene_name
Genes (11): ARRB1 TUBB2B ANXA1 ATP1B2 ALPK2 GAPDH SLC6A19 TOMM6 TTC39B MT1H ADM2
